Paper: PMC8141841
Source: Rummagene, which extracts columns of genes from supplementary tables. Genes are given as human symbols even where the study used another organism, and not in the table's order.

Column: fimmu-12-657162.nxml--STOOL
Caption: and the genes (n = 154) correlated at baseline with MVA-Nab responses. We found **2**  Description of the genes from the minimal signatures for skin and stool conditionsAHDC1AQP2BAIAP3BLKDAAM1EBF1EIF4E2EMX2FAM149B1FLT1FOXD4L3GPC6HMGA2IGLV8-61LOC100131655MCMBPMEI4MIR3677NDUFC1OSER1-AS1RPL34-AS1SLC46A3SNAPC2SPHK2TMEM17TOMM70TRBJ2-1TRBV7-3TRIP11
Genes (24): AHDC1, AQP2, BAIAP3, DAAM1, EIF4E2, EMX2, FAM149B1, FLT1, FOXD4L3, GPC6, HMGA2, MCMBP, MEI4, NDUFC1, OSER1, RPL34, SLC46A3, SNAPC2, SPHK2, TMEM17, TOMM70, TRIP11, UGT2A1, ZDHHC2
